Source: Rummagene, which extracts columns of genes from supplementary tables. Genes are given as human symbols even where the study used another organism, and not in the table's order.

Genes (6): TGFB1, GAPDH, METTL3, TGFB3, HOXA10, TGFB2
Column: 13046_2021_Article_1859.nxml--Gene
Caption: predicted that TGFB2 might be a target gene through transcriptional regulation by HOXA10 (Table **6**)  Gene bound by HOXA10 predicted by TRANSFACCDKN1AMAFBKLF9KAT2BARIH2CDX4CYBBDUSP4FGF2TGFB2MYF5EMX2ITGB3

Genes (13): FGF2, ITGB3, TGFB2, KAT2B, CDKN1A, EMX2, KLF9, ARIH2, MAFB, CYBB, MYF5, DUSP4, CDX4
Column: 13046_2021_Article_1859.nxml--Name

Paper: PMC7874610
